Paper: PMC2916180
Source: Rummagene, which extracts columns of genes from supplementary tables. Genes are given as human symbols even where the study used another organism, and not in the table's order.

Column: v1.xml-Table_1-Gene
Genes (6): BRCA1 MGMT BRCA2 MLH1 GAPDH DNMT3B

Column: v1.xml-Table_3-Variable; v1.xml-Table_4-Expression_level
Genes (5): MGMT BRCA1 MLH1 DNMT3B BRCA2
